Source: Rummagene, which extracts columns of genes from supplementary tables. Genes are given as human symbols even where the study used another organism, and not in the table's order.

Genes (1044): A4GALT, ABCA1, ABCC1, ABHD3, ABTB2, ACACA, ACAD8, ACKR3, ACMSD, ACSF2, ACSL4, ACSM3, ACSS1, ACSS2, ACTA2, ACTN1, ACTN2, ACY1, ADAM28, ADAM32, ADAM33, ADAM9, ADAMTS5, ADAMTS6, ADAMTS7, ADCY9, ADGRB1, ADGRB2, ADGRF5, ADGRG6, ADIPOR2, ADSS2, AFF2, AFMID, AGAP3, AK4, AK7, AKAP6, ALDH18A1, ALDH1A1, ALDH1A2, ALDOB, ALOX12, ALPL, ANKMY2, ANKRD33B, ANO1, ANO4, ANO6, ANO9, ANOS1, ANPEP, ANTXR1, AOX1, APBA1, APCDD1, APOE, AQP1, AQP7, AREG, ARHGAP10, ARHGAP20, ARHGAP26, ARHGAP45, ARHGDIB, ARHGEF12, ARHGEF17, ARHGEF19, ARHGEF28, ARHGEF3, ARHGEF40, ARID5B, ARL4D, ARL6IP5, ARMCX2, ARMCX4, ARRB1, ARRDC3, ASAP3, ASGR2, ASIP, ASPHD2, ASRGL1, ASS1, ATL3, ATOH8, ATP13A4, ATP13A5, ATP1B3, ATP6V0A2, ATP6V1B1, ATP6V1C1, ATP6V1D, ATP8B1, ATRNL1, AXL, AZGP1, B3GNT2, B4GALNT3, B4GALT6, BAG5, BANK1, BARX2, BASP1, BAZ1A, BCL2L1, BCL2L14, BDH1, BEX2, BEX3, BFSP1, BGN, BICC1, BICDL2, BMAL1, BMF, BMI1, BMP2, BMP3, BNIP3, BPIFB1, BPNT1, BRINP2, C1QA, C1QB, C1QC, C1QTNF6, C1S, C3, C4BPA, C5, CA8, CAB39L, CACHD1, CALD1, CALHM2, CAMK2B, CARD11, CASK, CASP3, CAVIN1, CCDC39, CCDC6, CCDC8, CCDC80, CCDC85B, CCL5, CCNB1, CCND2, CCNJL, CCT6B, CD109, CD1D, CD24, CD3E, CD74, CDC20, CDC42EP2, CDH17, CDH2, CDHR4, CDK5R1, CDO1, CDON, CELA1, CELF4, CENPF, CEP162, CEP295NL, CEP89, CERK, CERS6, CFAP210, CFAP43, CFB, CFI, CFTR, CHD5, CHGA, CHI3L1, CHMP4C, CHN1, CHPT1, CHRDL1, CIITA, CKAP4, CLCN5, CLDN11, CLEC2D, CLEC3B, CLIC5, CLIC6, CLSTN3, CMBL, CMTR2, CNIH3, CNKSR3, CNOT1, CNTN3, CNTNAP2, COL12A1, COL14A1, COL15A1, COL16A1, COL17A1, COL18A1, COL1A1, COL1A2, COL3A1, COL4A3, COL6A1, COL6A2, COL7A1, COLEC12, COQ10A, CORO1A, CORO2A, CPAMD8, CPEB1, CPEB2, CPEB4, CPNE2, CPNE8, CPQ, CPVL, CPXM2, CRABP1, CRACD, CRADD, CREB3L1, CREB5, CREM, CRIPTO, CROT, CRTAP, CRY1, CRYM, CSF1, CSF1R, CSRNP1, CSRP2, CST6, CTSC, CTSV, CTSW, CX3CR1, CXADR, CXCL14, CXCL9, CYFIP2, CYGB, CYP24A1, CYSLTR2, DACT1, DAPK2, DBR1, DBT, DCAF17, DCHS1, DCN, DDC, DDR2, DEFB112, DENND1B, DENND2B, DENND5B, DES, DGAT2, DGKG, DHCR24, DHCR7, DHRS7, DIO2, DIP2C, DKK2, DKK3, DLG2, DLL4, DMD, DMTN, DNAAF1, DNAH9, DNAJC22, DNM1, DOP1A, DPY19L4, DRAP1, DRC1, DRC3, DRC5, DRC7, DSEL, DSG2, DUSP14, DUSP4, E2F2, ECM1, ECT2L, EDEM1, EDN1, EFCAB6, EFHC1, EFNA3, EGFLAM, EIF2AK2, EIF4E, ELAPOR1, ELF3, ELF5, ELOVL5, EMP2, ENC1, ENDOD1, ENOX1, ENPP1, ENPP3, ENPP4, ENPP6, ENTPD2, EPAS1, EPB41L2, EPDR1, EPHB2, EPHB3, EPHX1, EPS8, ERC2, ERO1A, EVA1A, EVI5, EXT1, EZR, F2RL1, F5, FADD, FADS1, FAHD2A, FAM110B, FAM13C, FAM167A, FAM221A, FAM89A, FAM91A1, FANK1, FAR1, FASN, FBLN1, FBN1, FBN2, FBP1, FCGR3A, FCGRT, FDFT1, FDPS, FGFR1, FGFR2, FGGY, FHL1, FHOD3, FICD, FKBP9, FLT4, FMN1, FMO2, FNDC3A, FNIP2, FOCAD, FOXF1, FOXJ1, FOXL2, FOXRED2, FRAT2, FREM2, FRY, FST, FSTL1, FXYD4, FZD5, FZD7, G0S2, GABRB3, GAD1, GALNT1, GALNT17, GALNT2, GALNT6, GCA, GCH1, GCLC, GDPD1, GEMIN8, GFRA2, GFRA4, GIPC2, GJB2, GJB3, GK, GK5, GLIPR2, GLIS3, GMNC, GMNN, GMPR, GNA14, GNLY, GNMT, GNPTAB, GPD1L, GPLD1, GPM6A, GPR173, GPRIN3, GPX8, GRAMD1C, GRAMD2B, GRB14, GREB1, GRIK5, GRM7, GRP, GSPT1, GUCY1B1, GYPC, HCRTR1, HECW2, HENMT1, HEPH, HERC6, HERPUD1, HES2, HEXB, HIBCH, HIF1A, HIGD1A, HMCN1, HMGCR, HMGCS1, HMGXB4, HMOX2, HOMER2, HOMER3, HOOK1, HOXA10, HPSE, HRH2, HS3ST3B1, HSD11B1, HSD17B4, HSPA12A, HSPA4L, HSPB8, HTRA3, ICA1, ICA1L, ID1, ID3, IFIT3, IFNGR2, IGFBP4, IGFBP7, IGSF10, IGSF8, IHH, IKZF2, IL20RB, IL2RB, IL33, IL36R, ILDR1, IMPDH1, INHBB, INSIG1, IP6K2, IRF7, ISG15, ISLR, ITGA5, ITGB3, ITGB5, ITGB8, ITPR1, JAG1, JAM3, KANK2, KCNB1, KCNE3, KCNF1, KCNJ8, KGD4, KIAA0040, KIF13B, KIF21A, KIF27, KIF2C, KIF5C, KISS1R, KLF11, KLHL14, KLHL5, KNG1, KRT17, KRT24, KRT5, KRT7, KRT74, KSR2, LAMA4, LAPTM5, LARP4, LCN2, LDHA, LDLR, LGALS1, LGR5, LHFPL6, LIG3, LIPG, LITAF, LMF2, LONRF1, LPAR3, LPL, LRATD2, LRGUK, LRP1, LRP2, LRP4, LRP8, LRRC3, LRRC31, LRRC34, LRRC36, LRRC66, LSS, LTBP1, LTBP3, LTBP4, LUM, LURAP1L, MAGEH1, MALL, MAMLD1, MANSC1, MAOA, MAP1B, MAP2, MAP3K19, MAP3K6, MAPK12, MAPK6, MARCKS, MARVELD2, MATK, MBNL3, MCMBP, MCOLN2, MCOLN3, MCUR1, MDK, MECOM, MEGF10, MEGF11, MEP1B, MEST, METTL18, METTL27, MFAP2, MFAP3L, MGAT5B, MGST3, MICAL2, MISP, MITF, MMP19, MMP2, MMP28, MORC4, MPC1, MRC2, MSMO1, MSX2, MTHFD1L, MTHFD2, MUC4, MUSTN1, MVD, MX1, MXRA5, MXRA8, MYBPH, MYL3, MYO1B, MYO3B, MYO6, MYOF, MYOM1, MYORG, MYOZ3, NACAD, NAIP, NCDN, NCKAP5L, NCOA2, NDC80, NDFIP2, NEB, NECTIN1, NECTIN4, NEDD9, NELL2, NES, NET1, NEU1, NFIA, NHLRC2, NIBAN1, NID1, NKG7, NLGN3, NLN, NME2, NOCT, NOL4L, NOS1, NPY1R, NQO1, NR4A1, NRCAM, NREP, NRP1, NRXN2, NT5DC1, NT5DC3, NTN4, NUDT12, NUDT16, NXNL2, NXPE3, OCA2, OCLN, ODAD1, ODC1, OGDH, OLFML2A, OLFML3, OVOL2, OXTR, P3H3, P3H4, P4HA1, PAK6, PALD1, PALM, PANK3, PAPOLG, PAPSS2, PARD6B, PARP12, PAX2, PCSK6, PCYT2, PDE10A, PDGFC, PDGFRB, PDLIM1, PDLIM7, PDP2, PDZK1IP1, PELI1, PELI2, PET117, PFKFB2, PGAM1, PGAP4, PGM5, PGR, PHGDH, PHYHD1, PIGR, PIK3C2A, PIK3C2G, PLA2G4A, PLCB1, PLEKHA1, PLEKHA2, PLEKHB1, PLEKHB2, PLEKHF1, PLIN2, PLRG1, PLS3, PLXDC2, PMEPA1, PMVK, PNP, PNPLA1, PNPO, POF1B, POLA2, PPIF, PPM1H, PPM1L, PPP1R15A, PPP1R2, PPP1R21, PPP1R3C, PPT1, PPTC7, PRDM1, PREB, PRKCG, PRKD3, PRKRA, PRNP, PROM1, PROM2, PRPH, PRPSAP1, PRR30, PRRT4, PRRX1, PRUNE2, PRXL2A, PSPH, PSTPIP2, PTCHD4, PTER, PTGES, PTGS2, PTN, PTPN1, PTPN22, PTPRD, PTPRJ, PTPRM, PTPRS, PTPRT, PXDN, PYCR1, QPCT, QPRT, QSOX1, RAB21, RAB3IL1, RAB44, RAC2, RAD18, RADIL, RAI2, RAPH1, RARG, RARRES2, RASA3, RASEF, RASL11B, RASSF9, RBM47, RBMS3, RBP1, RBP4, RCN1, RDH11, RECK, REEP3, REL, RELL1, RELT, RERG, RET, RFFL, RFK, RGS10, RGS2, RGS22, RHBDL3, RHOBTB1, RHOBTB2, RHOBTB3, RIGI, RIMKLA, RIOK3, RNASE6, RNF112, RNF122, RNF125, RNF128, RNF144B, RNF152, RNF213, RNF34, ROBO1, ROBO2, ROGDI, ROPN1, ROS1, RPA2, RPS6KA5, RRAGD, RRAS, RRM2, RSAD2, RSBN1, S100A13, S100A16, S100G, S1PR5, SAMD4A, SASH1, SAT1, SCARA3, SCD, SCG5, SCIN, SCML2, SCN1A, SCN5A, SCNN1A, SCNN1B, SCPEP1, SDC1, SDC3, SDR16C5, SEC14L2, SEL1L3, SELENBP1, SEMA4C, SEMA5A, SERINC5, SERPINB8, SERPINE2, SERPING1, SESN2, SESTD1, SETBP1, SFRP1, SFRP2, SGCA, SGCD, SGPP1, SH2D2A, SH2D4A, SH3BGRL, SH3BGRL2, SH3BP4, SH3GL2, SH3PXD2A, SHROOM3, SIK1, SIPA1, SIPA1L1, SIPA1L2, SLC10A6, SLC14A1, SLC15A1, SLC16A1, SLC16A10, SLC16A12, SLC16A9, SLC19A1, SLC1A1, SLC22A17, SLC24A3, SLC24A4, SLC25A20, SLC25A25, SLC25A27, SLC25A30, SLC25A4, SLC25A44, SLC25A5, SLC26A3, SLC26A7, SLC27A1, SLC29A1, SLC2A10, SLC31A2, SLC35F1, SLC35F2, SLC36A2, SLC37A2, SLC38A1, SLC39A14, SLC39A8, SLC41A2, SLC43A2, SLC4A11, SLC5A1, SLC5A8, SLC60A1, SLC7A7, SLCO1A2, SLCO1B3, SLCO4C1, SMAD9, SMO, SMPDL3B, SMS, SMURF1, SNX29, SOAT1, SOCS3, SORBS1, SOWAHB, SOX12, SOX4, SPAG5, SPAG9, SPATA18, SPC24, SPDYC, SPEF2, SPIRE2, SQLE, SQOR, SRCIN1, SREBF1, SRGAP1, SRM, SSUH2, STAT5A, STBD1, STK3, STK31, STMN1, STMN2, STYK1, SUCNR1, SUCO, SUSD2, SYCP2L, SYNGR3, SYNPO, SYVN1, TAOK3, TBC1D31, TBX3, TC2N, TCF4, TCF7, TCTN2, TEAD2, TGFB3, TGFBR3, TGM7, THEMIS2, TIAM2, TIMCC, TIMP2, TINAGL1, TLE2, TLE3, TM7SF2, TMC5, TMED5, TMEM100, TMEM106C, TMEM119, TMEM132C, TMEM144, TMEM150C, TMEM171, TMEM176A, TMEM176B, TMEM254, TMEM40, TMEM72, TMEM92, TMEM98, TMPRSS2, TMPRSS4, TMTC2, TNC, TNFAIP2, TNFRSF19, TNFSF10, TNIK, TNNI1, TNNT1, TNRC6C, TNS4, TNXB, TOM1, TOP2A, TP53INP2, TPPP3, TRIM45, TRPM3, TRPV3, TSHZ3, TSPAN1, TSPAN13, TSPAN3, TSPAN4, TSPAN6, TSPAN7, TTC21A, TTC22, TTC9, TUFT1, TULP2, TXNDC16, TXNIP, TYRO3, UBE2C, UBE2W, UBXN10, UNC13B, UPK1B, USP2, USP31, USP32, VANGL2, VAV2, VCAN, VLDLR, VNN2, VPS51, VWA3A, WDFY1, WDR38, WDR47, WFDC10B, WIPF3, WIPI1, WNT11, WNT2, XG, XKR8, XYLB, ZBTB16, ZBTB7B, ZCCHC24, ZDHHC23, ZEB2, ZFP36, ZFPM2, ZMYND10, ZNF114, ZNF157, ZNF185, ZNF217, ZNF385D, ZNF774, ZNF830
Column: 41437_2018_90_MOESM1_ESM.xlsx-Sheet1-Unnamed_1
Caption: tissues in European mouflon and a prolific breed of domestic sheep, the Finnsheep (Fig. **S1**)  Supplementary Table S11

Genes (8): COL6A6, LRRIQ4, NME9, PEX5L, PRDM15, RARRES1, SPATC1L, SPOCK1
Column: 41437_2018_90_MOESM2_ESM.doc-9-Gene_ID
Caption: tissues in European mouflon and a prolific breed of domestic sheep, the Finnsheep (Fig. **S1**)  Supplementary Information

Genes (72): ARHGDIB, ATP13A4, ATP13A5, ATP1B3, BCL2L14, BDH1, C1S, CCDC39, CCDC80, CLDN11, CLEC2D, CLSTN3, COL18A1, COL6A1, COL6A2, CORO1A, CPEB4, DBR1, DGKG, EPHB3, EPS8, FOXL2, FSTL1, GALNT17, GK5, GMNC, GMPR, GRAMD1C, GRM7, HSPA4L, IGSF10, IL20RB, ILDR1, ITGB5, KCNJ8, KNG1, LRRC3, LRRC31, LRRC34, LSS, MANSC1, MECOM, METTL27, MUC4, MX1, NOCT, NUDT16, P3H3, PANK3, PIK3C2G, PPM1L, PPP1R2, PSPH, QPRT, RASL11B, RBP1, RERG, ROPN1, SCNN1A, SCNN1B, SIK1, SLC19A1, SLCO1A2, SLCO1B3, STYK1, SUCNR1, TMPRSS2, TNFSF10, TNIK, UPK1B, USP31, ZDHHC23
Column: 41437_2018_90_MOESM2_ESM.doc-10-Gene_ID
Caption: tissues in European mouflon and a prolific breed of domestic sheep, the Finnsheep (Fig. **S1**)  Supplementary Information

Genes (179): ACAT1, ACP5, ACSM1, ADAD2, ADAMDEC1, ADAMTSL2, ADRA2B, ALDOB, AMH, AP5Z1, ARFGEF3, ASIP, ASTL, ATOX1, ATP13A2, ATP2C2, ATP5MC1, ATRX, BCAT1, C1QA, C1QC, C4BPA, CA8, CACNA1E, CACNG6, CARMIL2, CATIP, CCDC157, CCDC17, CCDC60, CCDC78, CCNP, CDH12, CDH7, CDHR4, CFAP100, CIAO3, COL13A1, COL6A6, COL8A2, COL9A2, CPEB2, CYP17A1, CYP19A1, DECR1, DENND6B, DGKQ, DLK1, DLX4, DNAI2, DPP10, EGFL7, ELAPOR1, ELAVL2, EMID1, EREG, EXOC3L4, F5, FAAP100, FAM221A, FASTK, FCN3, FCSK, FILIP1, FRMD5, GABRA2, GADD45G, GATD1, GLDN, GRAMD1B, GSDMB, HDHD5, HSD3B1, HSPB6, IGF2BP3, IL33R, INHBA, ISG15, JMJD7, JPH1, KCP, KLHL31, KLK11, KLK12, KPNA7, KRT7, LCN2, LCN6, LRP8, LRRC14, LRRIQ4, LSM10, MAP3K6, MAP9, MAPK15, MIF, MRO, MRPL41, MT-ND3, NGF, NLE1, NME9, NOBOX, NOXA1, NPM2, NR4A1, OPRL1, OTOA, PABPC1L, PEX5L, PGAP4, PHACTR3, PIGQ, PKIB, PLA2G4B, PLEKHB1, POPDC1, PRDM15, PRKAG3, PRKCQ, PRR29, PTGFR, PTPN3, PYCR3, RAB11FIP4, RARRES1, RBM47, RHPN1, RIPOR2, RPH3AL, RPL10, RPS15, RPS21, SALL3, SAXO1, SELENBP1, SERPINA1, SERPINA5, SIVA1, SLC16A12, SLC25A10, SLC33A2, SLC35G1, SLC49A3, SLC6A20, SNAPC2, SOHLH1, SPATC1L, SPOCK1, SPON2, SPP1, SPRN, SSTR1, STK31, TC2N, TDRD1, TDRD10, TDRD5, TMEM134, TMEM161A, TMEM233, TMEM256, TNFAIP6, TPT1, TRDN, TRMT61A, TRPM3, TUBA3E, VIT, VWA3A, VWA5B2, WDR73, WDR90, ZBTB12, ZNF787, ZP2, ZP3, ZP4, ZSCAN9
Column: 41437_2018_90_MOESM3_ESM.xlsx-Sheet1-Unnamed_1
Caption: of the ASTL, ZP2, ZP3, and ZP4 genes in the European mouflon ovary (Table **S10**)  Supplementary Table S10

Paper: PMC6327046
